Paper: PMC13558628
Source: Rummagene, which extracts columns of genes from supplementary tables. Genes are given as human symbols even where the study used another organism, and not in the table's order.

Column: 41467_2026_76567_MOESM8_ESM.xlsx-RT-qPCR-Gene
Genes (10): PMS2, HBE1, HPRT1, HBB, MSH2, MSH6, RPS28, MLH1, PCNA, CUL3

Column: 41467_2026_76567_MOESM11_ESM.xlsx-Figure_2c_d-Unnamed_15; 41467_2026_76567_MOESM11_ESM.xlsx-Supplementary_Fig_4c-Unnamed_3
Genes (5): HPRT1, PMS2, MSH2, MLH1, MSH6
